Paper: PMC8494843
Gene lists read by software from the paper's tables and supplementary files (Rummagene). Names were converted to human gene symbols, whatever the organism studied; row order is not kept.

Column: 41598_2021_Article_99323.nxml--Gene
Caption: of bone-specific marker genes on mRNA level, semi-quantitative real-time PCR was performed (see Table **1**)  Sequences of primers used for real-time PCRALPLCOL1A1RUNX2SPARCSPP1UBE2D2
Genes (6): ALPL RUNX2 UBE2D2 COL1A1 SPARC SPP1
